Paper: PMC11574300
Gene lists read by software from the paper's tables and supplementary files (Rummagene). Names were converted to human gene symbols, whatever the organism studied; row order is not kept.

Column: 41698_2024_702_MOESM1_ESM.pdf-6-Gene
Genes (39): ABL1, AKT1, ALK, ARAF, BRAF, BRCA1, BRCA2, CCND1, CCND2, CCND3, CCNE1, CDK4, CDK6, CDKN2A, CEBPA, CSF1R, DNMT3A, EGFR, ERBB2, ESR1, FGFR2, FGFR3, FLT3, GATA2, IDH1, IDH2, JAK2, KIT, KRAS, MAP2K1, MEF2D, MGMT, NPM1, NRAS, PDGFRA, PIK3CA, PML, PRKACA, PTEN

Column: 41698_2024_702_MOESM1_ESM.pdf-6-Unnamed_0
Genes (39): APC, AR, ASXL1, ATM, AURKA, BAP1, BCL2, BTK, DDR2, ERG, EWSR1, EZH2, FLI1, FOXL2, FOXP1, IGF2, IKZF1, KMT2D, MET, NCOA3, NOTCH1, PAX8, PBRM1, PGR, REL, RET, RUNX1, SF3B1, SMAD4, SMARCA4, TERT, TET2, TP53, TSC1, TSC2, TTF1, U2AF1, VHL, WT1

Column: 41698_2024_702_MOESM1_ESM.pdf-6-Unnamed_1
Genes (39): ABL2, ACTA1, ACTL6A, ACVR1, AEBP1, AKT2, ALCAM, AREG, ASCL1, ASNS, ASS1, ATR, ATRX, AXL, B2M, BARD1, BIRC3, BIRC5, CALR, CASP8, CBFA2T3, CBFB, CBL, CBLB, CD44, CD79B, CDH1, CDK2, CDK5, CDK9, CDKN1A, CDKN1B, CDKN2B, CDX2, CHEK1, CREBBP, PARP1, PRDM1, RHOA

Column: 41698_2024_702_MOESM1_ESM.pdf-6-Unnamed_2
Genes (39): CCN2, CRKL, CSF1, CSF3R, CTAG1B, CTLA4, CTNNB1, CYP2D6, DBI, DCC, DDIT3, DEFA1, DNMT1, DPYD, DRD5, DUSP6, EFNA2, EGF, EIF1AX, EIF4EBP1, EP300, EPAS1, EPHB2, EPHB4, EPOR, ERBB3, ERBB4, ERCC1, ERCC2, ERCC5, EREG, ETS2, ETV1, ETV4, ETV5, ETV6, GADD45A, MECOM, NQO1

Column: 41698_2024_702_MOESM1_ESM.pdf-6-Unnamed_3
Genes (39): B4GALT1, FANCA, FANCC, FCGR2A, FCGR2B, FCGR3A, FGF13, FGF2, FGF3, FGFR1, FGFR4, FLT4, FNTB, FOS, FOXC2, FOXO1, FOXO3, GAS6, GATA1, GLI1, GNA11, GNAQ, GNAS, GSTP1, H3-3A, H3-3B, HDAC2, HGF, HIF1A, HLA-C, HLA-DRA, HMOX1, HOXD8, HRAS, HSPA5, MSH6, MTOR, NRG1, PTK2B

Column: 41698_2024_702_MOESM1_ESM.pdf-6-Unnamed_4
Genes (39): CXCL10, EPCAM, HSPB1, IGF1R, IL2RB, IL6, IL7R, JAK1, JAK3, JUN, KDR, KMT2A, KRT18, LAG3, LEPR, LYN, MDM2, MDM4, MEN1, MITF, MKI67, MLH1, MMP2, MMP9, MN1, MPL, MRE11, MSH2, MTAP, MTHFR, MYB, MYC, MYCL, MYCN, MYD88, MYOD1, NBN, STMN1, TACSTD2

Column: 41698_2024_702_MOESM1_ESM.pdf-6-Unnamed_5
Genes (39): ABCB1, MAP2K2, MAP2K7, MAPK1, NEDD9, NF1, NF2, NFE2L2, NOTCH3, NT5E, NTRK1, NTRK2, NTRK3, NUP98, PAX5, PCNA, PDGFB, PDGFRB, PIK3R1, PIK3R2, PIM1, PLCG2, PLK1, PMS2, POLD1, POLE, POU5F1, PRKAA2, PRKAR1A, PRKCB, PRKN, PRPS1, PSMB8, PSMD4, PTCH1, PTGS2, PTPN11, PTPN12, PTPN6

Column: 41698_2024_702_MOESM1_ESM.pdf-6-Unnamed_6
Genes (39): CX3CL1, NR2F2, PTPRB, PTPRD, PTPRF, RAC1, RAD23B, RAD51D, RAF1, RASA1, RB1, RELA, RHEB, RIT1, ROS1, RPS6, RRM1, RRM2, SCN8A, SDHA, SDHB, SGK1, SMARCB1, SMO, SOX10, SRSF2, SSX1, SSX2, SSX4, STAT1, STAT3, STAT5B, STAT6, STK11, SULT1E1, SYK, TEK, TFF3, ZEB1

Column: 41698_2024_702_MOESM1_ESM.pdf-6-Unnamed_7
Genes (38): ABCC3, ABCG2, ALDH1A2, ARID1A, CFLAR, CUL7, CXCR4, DEK, FGF19, FUBP1, H3C2, HMGA2, IRS2, KDM5C, KDM6A, KIF23, LZTR1, MBD4, PROM1, PTTG1, SPHK1, TGFA, TGFBR3, THBS2, TIMP1, TMPRSS2, TOP1, TOP2A, TP53BP1, TPT1, TSPYL1, TYMS, VEGFA, VEGFC, WEE1, WNT11, XRCC1, ZRSR2

Column: 41698_2024_702_MOESM1_ESM.pdf-6-Unnamed_8
Genes (39): AGR2, AKT3, BCL2L11, BRD4, CBLC, CD274, CHEK2, CIC, CTAG2, DICER1, DKK1, DLL3, DROSHA, HOXB13, HSPH1, MAEA, MAGEH1, MERTK, NCOA2, NT5C2, PDCD4, POT1, PPP1R15A, PTP4A3, PTPRT, RAD50, SETBP1, SH2B3, SIRT1, SLCO1B1, SPRY2, STAG2, STAG3, TBK1, TLK2, TLX3, TUBB3, WWTR1, YAP1

Column: 41698_2024_702_MOESM1_ESM.pdf-6-Unnamed_9
Genes (39): ABCC10, AMER1, BCOR, BIRC7, CARD11, CDK12, CIP2A, CRBN, CRLF2, DDX41, DDX43, DGKH, ERRFI1, FBXW7, FOXP3, HAVCR2, IL33, KMT2C, LRP1B, NAPRT, NECTIN4, NUDT15, PALB2, PAPPA2, PBK, PBLD, PDCD1LG2, POLE4, PREX2, PXDNL, RBM15, RCSD1, ROBO4, RSF1, SLFN11, SUFU, UGT1A1, VPS37A, WDR12

Column: 41698_2024_702_MOESM1_ESM.pdf-6-Unnamed_10
Genes (8): ARID2, ATXN1L, DUX4, ECSCR, FLCN, KLLN, RABL3, RICTOR

Column: 41698_2024_702_MOESM1_ESM.pdf-7-Gene
Genes (17): ABCB1, ABCC10, ABCC3, ABCG2, ABL1, ABL2, ACTA1, ACTL6A, ACVR1, AEBP1, AGR2, AKT1, AKT2, AKT3, ALCAM, ALDH1A2, ALK

Column: 41698_2024_702_MOESM1_ESM.pdf-8-ALK
Genes (17): AMER1, APC, AR, ARAF, AREG, ARID1A, ARID2, ASCL1, ASNS, ASS1, ASXL1, ATM, ATR, ATRX, ATXN1L, AURKA, AXL

Column: 41698_2024_702_MOESM1_ESM.pdf-9-AXL
Genes (17): B2M, B4GALT1, BAP1, BARD1, BCL2, BCL2L11, BCOR, BIRC3, BIRC5, BIRC7, BRAF, BRCA1, BRCA2, BRD4, BTK, CALR, CARD11

Column: 41698_2024_702_MOESM1_ESM.pdf-10-CARD11
Genes (17): CASP8, CBFA2T3, CBFB, CBL, CBLB, CBLC, CCND1, CCND2, CCND3, CCNE1, CD274, CD44, CD79B, CDH1, CDK12, CDK2, CDK4

Column: 41698_2024_702_MOESM1_ESM.pdf-11-CDK4
Genes (17): CDK5, CDK6, CDK9, CDKN1A, CDKN1B, CDKN2A, CDKN2B, CDX2, CEBPA, CFLAR, CHEK1, CHEK2, CIC, CRBN, CREBBP, CRKL, CRLF2

Column: 41698_2024_702_MOESM1_ESM.pdf-12-CRLF2
Genes (17): CSF1, CSF1R, CSF3R, CTAG1B, CTAG2, CTLA4, CTNNB1, CUL7, CX3CL1, CXCL10, CXCR4, CYP2D6, DBI, DCC, DDIT3, DDR2, DDX41

Column: 41698_2024_702_MOESM1_ESM.pdf-13-DDX41
Genes (17): DDX43, DEFA1, DEK, DGKH, DICER1, DKK1, DLL3, DNMT1, DNMT3A, DPYD, DRD5, DROSHA, DUSP6, DUX4, ECSCR, EFNA2, EGF

Column: 41698_2024_702_MOESM1_ESM.pdf-14-EGF
Genes (17): EGFR, EIF1AX, EIF4EBP1, EP300, EPAS1, EPCAM, EPHB2, EPHB4, EPOR, ERBB2, ERBB3, ERBB4, ERCC1, ERCC2, ERCC5, EREG, ERG

Column: 41698_2024_702_MOESM1_ESM.pdf-15-ERG
Genes (17): ERRFI1, ESR1, ETS2, ETV1, ETV4, ETV5, ETV6, EWSR1, EZH2, FANCA, FANCC, FBXW7, FCGR2A, FCGR2B, FCGR3A, FGF13, FGF19

Column: 41698_2024_702_MOESM1_ESM.pdf-16-FGF19
Genes (17): FGF2, FGF3, FGFR1, FGFR2, FGFR3, FGFR4, FLCN, FLI1, FLT3, FLT4, FNTB, FOS, FOXC2, FOXL2, FOXO1, FOXO3, FOXP1

Column: 41698_2024_702_MOESM1_ESM.pdf-17-FOXP1
Genes (17): FOXP3, FUBP1, GADD45A, GAS6, GATA1, GATA2, GLI1, GNA11, GNAQ, GNAS, GSTP1, HAVCR2, HDAC2, HGF, HIF1A, HMGA2, HMOX1

Column: 41698_2024_702_MOESM1_ESM.pdf-18-HMOX1
Genes (17): HOXB13, HOXD8, HRAS, HSPA5, HSPB1, HSPH1, IDH1, IDH2, IGF1R, IGF2, IKZF1, IL2RB, IL33, IL6, IL7R, IRS2, JAK1

Column: 41698_2024_702_MOESM1_ESM.pdf-19-JAK1
Genes (17): JAK2, JAK3, JUN, KDM5C, KDM6A, KDR, KIF23, KIT, KLLN, KMT2A, KMT2C, KMT2D, KRAS, KRT18, LAG3, LEPR, LRP1B

Column: 41698_2024_702_MOESM1_ESM.pdf-20-LRP1B
Genes (17): LYN, LZTR1, NBN, NCOA2, NCOA3, NEDD9, NF1, NF2, NFE2L2, NOTCH1, NOTCH3, NPM1, NQO1, NR2F2, NRAS, NRG1, NT5C2

Column: 41698_2024_702_MOESM1_ESM.pdf-21-NT5C2
Genes (17): NT5E, NTRK1, NTRK2, NTRK3, NUDT15, NUP98, PALB2, PAPPA2, PARP1, PAX5, PAX8, PBK, PBLD, PBRM1, PCNA, PDCD1LG2, PDCD4

Column: 41698_2024_702_MOESM1_ESM.pdf-22-PDCD4
Genes (17): PDGFB, PDGFRA, PDGFRB, PGR, PIK3CA, PIK3R1, PIM1, PLCG2, PLK1, PML, PMS2, POLD1, POLE, POLE4, POT1, POU5F1, PPP1R15A

Column: 41698_2024_702_MOESM1_ESM.pdf-23-PPP1R15A
Genes (17): PRDM1, PREX2, PRKAA2, PRKACA, PRKAR1A, PRKCB, PROM1, PRPS1, PSMB8, PSMD4, PTCH1, PTEN, PTGS2, PTK2B, PTP4A3, PTPN11, PTPN12

Column: 41698_2024_702_MOESM1_ESM.pdf-24-PTPN12
Genes (17): PTPN6, PTPRB, PTPRD, PTPRF, PTPRT, PTTG1, PXDNL, RABL3, RAC1, RAD23B, RAD50, RAD51D, RAF1, RASA1, RB1, RBM15, RCSD1

Column: 41698_2024_702_MOESM1_ESM.pdf-25-RCSD1
Genes (17): REL, RELA, RET, RHEB, RHOA, RICTOR, RIT1, ROBO4, ROS1, RPS6, RRM1, RRM2, RSF1, RUNX1, SCN8A, SDHA, SDHB

Column: 41698_2024_702_MOESM1_ESM.pdf-26-SDHB
Genes (17): SETBP1, SF3B1, SGK1, SH2B3, SIRT1, SLCO1B1, SLFN11, SMAD4, SMARCA4, SMARCB1, SMO, SOX10, SPHK1, SPRY2, SRSF2, SSX1, SSX2

Column: 41698_2024_702_MOESM1_ESM.pdf-27-SSX2
Genes (17): SSX4, STAG2, STAG3, STAT1, STAT3, STAT5B, STAT6, STK11, STMN1, SUFU, SULT1E1, SYK, TACSTD2, TBK1, TEK, TERT, TET2

Column: 41698_2024_702_MOESM1_ESM.pdf-28-TET2
Genes (17): TFF3, TGFA, TGFBR3, THBS2, TIMP1, TLK2, TLX3, TMPRSS2, TOP1, TOP2A, TP53, TP53BP1, TPT1, TSC1, TSC2, TSPYL1, TTF1

Column: 41698_2024_702_MOESM1_ESM.pdf-29-TTF1
Genes (15): TYMS, U2AF1, VEGFA, VEGFC, VHL, VPS37A, WDR12, WEE1, WNT11, WT1, WWTR1, XRCC1, YAP1, ZEB1, ZRSR2

Column: 41698_2024_702_MOESM1_ESM.pdf-30-Gene
Genes (33): ABL2, ARID2, ASNS, ATR, AURKA, BCL2, BIRC5, BRCA1, BRCA2, CDK6, CHEK1, CHEK2, DEK, DNMT1, ERCC5, FUBP1, KIF23, LEPR, NBN, NCOA2, NFE2L2, NUDT15, NUP98, PALB2, PBK, POLE, POT1, PTPN11, RABL3, RAD50, SDHA, SRSF2, STAG2

Column: 41698_2024_702_MOESM1_ESM.pdf-31-TERT
Genes (33): ABL2, ARID2, ASNS, ATR, AURKA, BCL2, BIRC5, BRCA1, BRCA2, CDK6, CHEK1, CHEK2, DEK, DNMT1, ERCC5, FUBP1, KIF23, LEPR, NBN, NCOA2, NFE2L2, NUDT15, NUP98, PALB2, PBK, POLE, POT1, PTPN11, RABL3, RAD50, SDHA, TOP1, WEE1

Column: 41698_2024_702_MOESM1_ESM.pdf-33-Unnamed_0
Genes (41): ABL2, ARID2, ASNS, ATR, AURKA, BCL2, BIRC5, BRCA1, BRCA2, CDK6, CHEK1, CHEK2, CTAG1B, DEK, DNMT1, ERCC5, FUBP1, KIF23, LEPR, NBN, NCOA2, NCOA3, NFE2L2, NUDT15, NUP98, PALB2, PBK, POLE, POT1, PTPN11, RABL3, RAD50, RBM15, REL, SDHA, SRSF2, STAG2, STAG3, TERT, TOP1, WEE1
